Paper: PMC10591333
Gene lists read by software from the paper's tables and supplementary files (Rummagene). Names were converted to human gene symbols, whatever the organism studied; row order is not kept.

Column: Table6.DOCX-0-Name
Caption: Click here for additional data file
Genes (10): C1QA, C1QB, C1QC, CD14, CD163, FCGR1A, ITGAM, SIGLEC1, SPI1, VSIG4

Column: Table7.DOCX-0-Name
Caption: Click here for additional data file
Genes (10): CREB1, DHRS9, FOXC1, FOXL1, GATA2, HINFP, JUN, NFIC, TMC5, YY1
